Source: Rummagene, which extracts columns of genes from supplementary tables. Genes are given as human symbols even where the study used another organism, and not in the table's order.

Genes (2466): DACH1, MAPKAPK5, ANXA11, SGK1, TMC6, TIMM8A, PPIE, CLC, SLC5A3, PFKFB2, ZBTB25, BDP1, FAM168B, LLPH, TARP, MPC1, CASP1, CDYL2, RNF4, CD2, SEMA4C, OSBPL3, CDH6, RPL13A, DGCR6L, CEP131, RNASE2, FAH, SPTAN1, PRDM2, ZNF502, SLC22A17, MAP3K7, ANGEL1, KDM4C, MSRB1, CCNB2, BST1, CWF19L2, OSBPL1A, SNX30, UPP1, SYPL1, DDX60L, TTC17, TAF13, PPME1, EXT1, GALNT12, MRI1, GPR18, STAT2, FBLN7, SPATA7, ATP2B1, HMBOX1, FMNL3, PSMC1, MTMR10, AGFG1, MT1G, TNPO1, B4GALT5, CREBRF, TRMU, HPS4, IER3, USP21, MYL6, PLSCR1, RTL10, SEC14L1, SS18, SMARCA2, SPOCD1, RPL15, HMGN5, PIGG, ZNF266, GATD3, DYNLRB1, PRKAB2, SIGMAR1, CLEC1B, DNAJB14, SNRPB, PCSK7, SH2B3, MGAM, HLA-DRB3, TRIM38, RAB20, OGT, VASP, LTF, MAPKAP1, OSM, CD3E, TAF1C, CD14, NDUFAF1, ELOB, RNF181, CCRL2, HIGD1A, ZFAND3, AHCYL2, FCAR, CENPA, ZNFX1, TOR1A, LCK, KLHL8, SIAH1, NFATC3, PPFIA1, SPTA1, ZNF3, DIS3L, MIB1, TRMT10B, MMGT1, OSGEPL1, RBBP9, YWHAH, ATP6V1E1, LDLRAP1, GABPA, EZH2, KIF2C, ZNF326, STMN3, IL1RN, WNT10B, LANCL1, ZNF77, RASGRP2, GAS2L1, ANKRA2, TXN, SQOR, TMEM230, ATAD1, MAN1C1, RYK, DNAL4, RASA2, ZNF69, UBE2G2, ELOVL4, GOLM2, PMPCB, PAFAH1B1, SLC45A3, CAMK4, ARSB, NLRC4, ACVR1B, ETV6, RPS13, BCKDHA, VPS35L, HMMR, MEAF6, CAMKK2, IL4R, FAR1, LAMP3, QPCT, BIK, NR3C2, AKIRIN2, UHRF1, PLBD1, ASPM, ARL16, GTF2A1, BATF2, TMEM203, RBMX2, SLC36A1, ZFAND1, CD7, MECP2, MACF1, EIF2S2, SUCNR1, RAD51D, NAT10, SCLY, FCGR1A, CHRAC1, ZNF514, FGF13, MAP2K5, TIRAP, ZNF598, LATS2, DCUN1D4, CST7, GP6, PML, MARCO, BIN1, MAP2K4, SCML4, SESTD1, CKAP4, TUBGCP6, GNL3L, PXK, SNX3, SKAP1, SHISA5, PTPRC, MRPL43, CLYBL, ATG16L1, ATL2, XK, MFNG, TCERG1, MYC, FPR1, TLN1, SMAGP, TLR5, PKIA, NFKBIZ, TATDN3, MAPK14, TMEM64, LRRC1, UBASH3A, TSEN2, FNBP1, ATP6V0E2, RFLNB, BET1, ARMC12, USP18, SMYD4, SLC5A9, P2RY10, MOB3B, MARCKSL1, RNF144B, NBPF1, MMS19, PPID, ARRDC2, PIK3C2B, CMTM1, AP3M2, SLC26A8, SDC1, ASB7, C1QB, LILRB3, F2R, PDGFD, VPS13B, WDR37, ZNF30, ERCC5, TSPAN32, TMX3, STAB1, CD24, DUSP3, AKAP8, C10orf88, CCR2, BPI, RPL9, LY6G5C, ASAP1, ABCB6, COLQ, MMP8, ADAM17, CTSG, DHX30, CAPN5, CEP78, PRMT2, CASP2, JAKMIP2, RAB33B, EIF4B, CTSF, ZGPAT, MAP4K1, TBC1D4, MOAP1, ATMIN, ADAM10, POMT1, CR2, FLNA, ZNF416, THEM4, ZNF789, PRSS23, PSIP1, E2F7, PLXDC2, GRK6, HCFC1R1, CIMAP1B, SIRT5, PCED1A, STK11IP, MGLL, NET1, C19orf12, KHDRBS1, ZDHHC23, MID2, PTAFR, CILK1, HCCS, OXA1L, MAP4, SLC16A10, GTPBP6, CD160, CASP3, TNFAIP6, NRBP2, PON2, CMPK1, CDKN1B, MBP, VNN1, PFKFB3, TSPO, TRADD, WDR33, CENPW, ITGB5, PHB1, PDGFA, ZNF644, ARID3A, STYXL1, WDR91, LEF1, TNFSF14, ACYP1, ZMYM5, PLD1, ACSL1, MBNL1, IFI16, MYBPC3, PYHIN1, FRMD3, ZNF671, GALT, CCR1, ALOX5AP, MAK16, BATF, IDH3B, PCGF6, ASB3, DCAF7, FOXN3, ARHGAP32, LIPT1, GBA1, LEAP2, OPLAH, RALB, ELMOD2, CTSA, STX16, LUC7L3, SBF2, S100A11, PCYOX1L, GINS2, IDS, HSD17B11, SIGLEC5, MED16, CDC25A, RNF13, IL16, STN1, IL18R1, PPP1R14B, SOCS3, NTSR1, ID3, POR, PXMP2, ROMO1, TCN2, ZNF33B, CBX5, RAB37, PTGDR, TMOD3, UBN2, ZNF493, CAMK1D, SLTM, SMYD3, XAF1, SH3GLB1, SRSF5, DHRS13, FBXO22, GLIPR2, REV1, SPON2, DDX17, FAR2, ZNF235, TIPRL, RNASEH2C, SIVA1, CYSTM1, BTBD7, TAF1, SPI1, APBA2, CELF2, NRDE2, OSCAR, TRAF1, TMEM120A, DOK3, FHIP2A, FUT7, UBE2D2, AAK1, RALGPS1, SAT1, SATB1, ZNF22, BCCIP, POGLUT1, SULF2, ZNF248, PARP16, MRPS27, UBE2I, GPAM, SIPA1L2, TDG, CSRNP2, UBA5, TMEM8B, OAS3, DOCK9, HNRNPR, NCAPG, GRAP, RAB6B, ZCWPW1, RETN, SIAH2, RPL14, VAMP2, SC5D, RBM39, ERLIN2, DNASE1L3, H4C11, NT5E, SVIL, SLC10A3, CCNE1, HACL2, LONP2, TES, PCYOX1, TLE2, EPN1, FBXO31, TMEM119, BEND7, ANKRD46, MXD4, RABGAP1, TGFBR2, SLC35F2, DHX36, NUP35, RBM41, ACTR1B, SLC30A1, CBX6, TIMP2, GM2A, RRN3, RIOK3, FCGBP, TMEM259, TOM1L2, H1-0, ARL5A, CTBS, HNRNPM, ABHD14B, TRA2A, PIK3IP1, SPATS2L, ARHGEF7, HP, GGH, SPATA2L, PHC3, STK3, NOB1, SEC22B, DYRK2, CPA3, RNASE1, RORA, CEP120, TIMM9, CD96, AP5B1, RPL22, DDX56, ZNF589, EVL, PHACTR2, TUBA1C, CFAP97, POLH, SNRPN, ATG9A, IGSF6, RNF126, DUSP22, POLM, FBXW7, CTSL, AIM2, SERPING1, HOPX, ZNF322, ITK, DRAM1, PRTN3, CLTCL1, CLCN3, HLA-DOA, DHCR24, MMP9, AMPH, CHM, ZNF292, MRPL22, ANKRD13C, POFUT2, MMP25, RORC, IGIP, CD163, RASSF2, SMN1, ARG1, NLRP12, GRB10, TRIM69, SAMD9, UTP23, MIIP, ASGR2, AQP9, PHF19, RAD54L, DYNC2I1, MAOA, IL18RAP, TADA1, GNA15, ORMDL2, MTX3, HKDC1, GMCL1, SERPINA1, QKI, GK, CD3G, CD82, WASL, SREBF1, TMEM167A, KIAA0040, TMEM106B, SIGIRR, MPO, SHPRH, RAB3IP, SNCA, HNRNPC, LRRN3, CALD1, IFITM2, AK5, SMIM3, GPN2, HNRNPU, GAS6, CD244, ANKS3, SLCO3A1, PACS1, OPA3, DNA2, LDHA, UFSP2, H2AC19, SGPL1, MPHOSPH9, ZNHIT6, CMTM5, CDK1, AKAP7, GCC2, CCSER2, WDFY3, NAT9, BCAT2, DCAF16, IL23A, BAMBI, RNF24, WDR5B, CUX1, SGSM2, FCER1G, MOCS2, TSEN54, UVSSA, ANKRD9, RFX3, GADD45B, LTBP4, NMUR1, FPR2, ECI2, MAP4K3, SBK1, ZNF333, MVB12A, BMX, ITM2A, LCMT2, GSE1, RGL1, PLCG1, GSTO1, PHYH, PRP4K, PRRG4, ZNF500, HDHD5, GZMM, CLEC4E, TBC1D31, MED17, AMFR, HDAC7, ZMIZ2, PECAM1, KLHL22, CARNS1, ARHGAP5, TADA2A, CD79B, TAB3, KIAA0930, TUBB4B, CHCHD7, LZTR1, TNFRSF17, CEACAM1, ACCS, CYCS, OGFR, FBL, ZMYM6, YWHAE, ACP1, ANO9, MYBL1, DFFB, NRIP3, SLC41A3, TCF20, DNAJC4, RHOH, ARL11, ENTR1, CEACAM6, ATG7, HK3, TPD52L2, TFEB, OCIAD2, PNPLA1, S100PBP, BNIP3, SFMBT2, SLC12A8, SORT1, PEAR1, CD247, PTGDR2, DDX19B, CYP2R1, WNK1, HIP1, S100A6, PRKACB, CREB1, CNN2, IVNS1ABP, ADHFE1, ELP5, TSPAN13, DBT, LGALS9, ATOX1, CYTH1, ZNF84, UCP3, TCN1, ERI1, RSAD2, IPO11, DAP3, PPARD, TUBA1A, F12, USB1, RECK, TP53I11, RUNX3, MAP3K14, NAPA, FBRS, IMPDH2, MATK, CPEB4, AMMECR1, SMARCC2, ZNF7, MRPL45, RPL6, AFF3, ZNF827, PTP4A3, C19orf38, RALGAPA1, MAPKAPK2, TMSB15B, JMJD6, NUDT16L1, CCNT2, EMILIN2, ARHGEF18, POLQ, EXOSC4, MACIR, LYAR, RFTN1, PRKCH, PRKDC, ISG15, CD6, IFT46, GNS, FAM50B, TMEM165, CRISP2, FHIT, SFT2D2, PSMB6, C12orf57, BRICD5, PGAM4, ZDHHC19, RBPJ, NBPF14, M6PR, RBM10, ANKRD22, SPIN1, PIP4K2B, PIK3AP1, FANCL, HBS1L, TNFRSF25, PPP6R2, N4BP2L1, WDR55, AKIRIN1, TBPL1, IQCB1, SUMF2, ZDHHC11, MTA1, CD274, LTB4R, DTL, AKAP17A, UPF2, SHQ1, LARP1B, PAN2, H2AX, INO80E, KRI1, ALDOA, OPRL1, KIT, POLR1C, PITPNC1, HIF1A, MAPK8, SLC67A2, LGALSL, WASHC2C, CD4, PCBP2, BPGM, PGS1, PSMD10, BTG2, SAMSN1, UMAD1, ZNF211, CACNG6, ETS2, C8orf88, SLC2A3, SNX14, IRAK2, CCDC25, MGST1, BEX1, ALG8, GTF2IRD2, CCR6, CLEC5A, CA5B, CKS2, PROSER1, IRF2BP2, ORMDL1, TRAP1, CTSD, VSIG1, GADD45A, CUL5, WDR27, PELP1, CTTN, MAL, AKR1B1, TGFBRAP1, SDHAF1, TMEM243, PRKCB, MSH5, NAIP, KCNG1, YY1, UHRF2, CUEDC1, IFITM1, VIPR1, MKNK1, UQCC1, HEATR5B, GDF11, RILPL2, C1RL, CFAP68, SH3YL1, CLEC4D, CYB561, CDCA5, FAM177A1, CRBN, NIPAL3, UQCR10, PKD2, HPSE, KMT2E, SSBP2, TSPYL2, SCAMP1, SPOCK2, IFFO2, PRKCD, POLR3H, SLC51A, LIMS1, PPP1R2, S100A8, PCSK6, THOC3, SENP7, PTGR3, RUSF1, TRIM25, EHMT1, ARMC10, MCTP1, REX1BD, KCTD12, CD177, CAPRIN2, ALDH9A1, CDK20, RGS19, EPG5, HINT1, PLIN3, KRABD3, SLC2A4RG, FTO, VMA22, ARL4C, CBLB, FBLN5, KCNE1, CHKB, INTS15, LRIG1, NTNG2, PAAF1, CCNY, NHS, MNAT1, TP53I3, RDH14, DET1, DHX35, ARID4B, HOMER3, SYNE2, SLAMF6, BANF1, H2BC5, OAT, BASP1, TMEM143, CD44, FCRLA, CNOT2, SLC50A1, ITPKB, ARHGEF1, ATP8B2, PRPF38A, DDHD2, GLO1, DENND11, HARS2, HLCS, ACBD4, DRC2, LIMK2, IMMP2L, BRD3, QSOX1, DOK2, SFR1, KLHDC8B, STOM, ZXDC, YEATS2, TOMM20, CARD6, PTCRA, BIRC5, PPP1R13B, BANP, ZNF230, CDCA8, NAPEPLD, AKAP19, SIK3, NCALD, PRDX3, ZNF641, MT1E, CD5, HJURP, FCER1A, CREB5, EPHX2, G0S2, FLVCR2, CABIN1, KIAA2013, MIDN, OPN3, ABLIM3, BRI3, USPL1, UBE2L6, DFFA, RNF135, FASLG, MED14, ZNF480, SZRD1, CYLD, KRT73, SLC52A2, ACTA2, JMY, CARD11, SDR39U1, TTC39C, OSER1, RRAS, ZSCAN9, LZTFL1, DELE1, VPS45, SAPCD2, GCSAM, RIC8B, OLAH, CNNM3, TUBB, FAM120C, NPIPB5, NDUFAF7, CXXC5, ACER3, EPHA1, AP1S2, FOXO1, TIMM17B, ALG10B, SLC4A7, FLNB, TMT1B, TNFRSF21, TMEM218, INPP5F, ZNF331, DBP, STK25, SLC7A6, KCTD15, CEP170, SF3B4, FABP5, GIPC1, PCED1B, RNF125, SLC30A5, SLC22A15, CROT, GOLGA4, CDKN2B, MTF1, LRPAP1, MELK, RPS17, VPS28, SLC39A3, ZNF544, KLF6, CDK11A, MALT1, CPEB3, RPS29, SRSF7, ANAPC16, MSL3, C8orf33, TULP4, HLA-DPA1, AASDHPPT, LACTB, SCO2, DYNC2H1, HMGB2, FOXM1, TMEM134, MTRF1L, SOCS1, LY96, GLOD4, OGDH, BCAP29, C1GALT1C1, TIMP1, ITGA2B, HNRNPH1, CD69, IFITM3, SIRPD, KIF20A, RHOQ, ATRX, MBD1, LEMD3, ZRANB2, PTCD2, SLC27A1, DDX51, PYCR2, COQ6, SIGLEC9, TXK, FAM20A, TOP2A, MYL9, NFATC2IP, EEF2KMT, PSTPIP2, PLCB1, INPP4B, KIF22, GLA, CEP43, ADCK5, HEMK2, GOLGA7, CCNA1, TRIM5, DCBLD2, JADE1, CDC16, TMEM191B, TOMM40L, KLF12, ZNF148, NKTR, HIPK1, METTL4, AGPAT2, BNIP3L, GYPB, PASK, ACAD9, PPP1R3D, USP48, MTX1, ANKHD1, IFI27, DLGAP5, IL17RA, AMT, ZNF256, FURIN, TOR4A, LRRFIP2, ADD3, EVI2A, PLIN5, C2, EPSTI1, RRM2, PLAU, DYSF, CAPZB, IL6ST, TAGAP, UST, NFKBIA, CWC25, DNAJC10, DOCK10, ZNF875, CACNA1E, TAP1, LBH, MARCKS, CTDSPL2, PLXNC1, AHR, SLC1A3, ZNF615, CDK10, DOCK8, TRIM6, CYFIP2, UBE2Q2, LDLR, ZFP91, SLPI, HDAC2, RNF38, FGFBP2, TFF3, SLC10A2, FER, PHF20L1, NME6, PIP5K1B, IL10RB, CLIC1, COL17A1, ING1, ZNF585B, SLC66A2, CR1, SELP, UBTD1, TSTD1, ADAR, BCOR, ERLIN1, BCKDHB, OLFM4, CETP, NSL1, LETMD1, GTPBP3, UBE2H, LONP1, PLAG1, ST3GAL2, TREML1, ATOSA, TC2N, CFAP410, CDK5RAP2, FLCN, IGF2BP3, PRR5, UXT, PIK3R1, EFCAB11, TM2D3, BUB1B, TMX4, H1-2, ANKRD33, ZMAT5, MZB1, F5, FFAR3, ANXA3, SLC16A7, CARD16, OAS2, MAVS, VNN2, DDX10, ADCK2, IFI6, MANSC1, ANKDD1A, PTGER4, ZBED5, RPGRIP1, VEGFB, DHRS3, LMNA, TRIM7, IFI35, CDC42SE2, OXNAD1, ELP6, BBS2, SSH1, GMEB1, TAF4, SBF1, CDKN2D, STK26, ANXA2, IL32, EEIG1, LRRN1, CHEK1, COPG1, KLRF1, GPD2, SCN9A, JDP2, CCNL2, KIFC3, DIDO1, SPSB3, CRY1, TMIGD3, RPS6KA5, SLC3A2, NBN, CNIH4, PLEKHB1, PIAS3, TTC19, PLEKHB2, GCH1, TLR2, HLA-DPB1, TMUB2, RNF216, PHC2, CD47, CAMP, NPIPA1, ELL2, MRPL35, MMRN1, PTPRE, KLHL36, DCAF15, PLOD2, FEZ1, WDR59, PAQR8, ZNF302, MTSS1, PGAP3, SLC25A42, ZNF669, CSNK1A1, SLC35E1, ZNF337, TUT7, PHLPP2, FASTK, H4C12, TFPI, DNAJC3, SCYL1, NCBP2AS2, RAI1, RELL1, ARHGAP4, PLP2, SCNM1, ZFHX3, IFI30, BCL11B, S1PR5, HNRNPA1, ANXA7, RBM14, ATP6V0E1, KIFC1, GSTM2, TRAPPC13, TIAL1, CTNNA1, DIAPH3, CEP57, PSEN1, ARL3, DSC2, NUMA1, SETDB2, TADA3, NFE2, DENND4C, MFSD8, EFCAB7, ATG4B, PCGF1, CDA, SYNJ2BP, ARHGAP17, PCCA, ENOSF1, CDT1, RSRP1, SELL, EIF2D, SIDT1, TYMS, PHF3, CRELD1, SNX5, CTRC, NDUFB6, RBL2, SH3BGRL, SCAF11, GSTM4, ATP5MG, CEACAM8, ATG12, ACOX2, FCGR2A, SPRYD7, ANKRD34B, NR2C2AP, TNRC6C, ETS1, CDC25B, DEPP1, SLC22A4, GATAD2B, PDSS1, PIP4K2A, IFI27L2, HM13, DBN1, AUTS2, LAMTOR1, RTL6, STYX, TSPAN9, CEBPA, MAPK8IP3, PTGS1, CAAP1, DEFA4, RAD21, ZMYM3, RPL37, RCAN3, TRIM44, BABAM1, LUC7L, ZNF831, ZBTB20, MKRN2, S100A12, POLRMT, SLC2A5, BRI3BP, HRH2, ESYT2, WDR41, TUBG1, BCL2A1, IKZF3, KANSL1, EGF, CLIP4, EXOC1, SELPLG, KCNJ2, PALLD, PPP3CC, ARHGEF19, OAS1, CRYGS, RRBP1, AK6, JMJD7-PLA2G4B, SLC16A3, NEDD1, ARHGAP27, COPS8, H2BC12, IL1R1, SH2D1B, CXCR5, STAT4, MEX3C, ATP11B, SULT1B1, LY6E, LGALS1, TKTL1, RALGAPA2, ZSCAN18, ZBP1, PPCS, GPATCH2, SERF2, PTTG1, ZXDB, N4BP2, PCMTD2, RAB12, MX1, GMPPB, LILRA5, NCAM1, UNC93B1, CX3CR1, RHOT2, WDR6, AKT1, ESAM, LRG1, SLC37A3, CREBZF, KLF4, KIDINS220, UBE2E3, PLCH2, PGD, PTDSS1, PGK1, NLRP1, RAB13, RSAD1, VPS9D1, DPP7, DLST, CCT4, DVL2, RSL1D1, SP110, CHMP7, ESYT1, PSMC4, SRP72, KLRC1, GATD1, SLC25A36, PABPC1, RRAGD, MPZL2, OSBPL10, GBP6, HDC, TARM1, OGG1, ZBTB42, BCL2L11, FAF1, RHOT1, PFAS, POLE3, MERTK, TBC1D32, DPP4, POLE2, TYMP, P2RX1, TOM1, SH3KBP1, GIMAP7, CCNA2, KCNJ15, FAM107B, RETREG1, ZNF787, TK2, SMOX, ITPRIP, BUB3, DAAM2, APEX1, AGRN, GARRE1, SUPT3H, KLHL3, ZNF285, PHTF2, CTSO, ACKR3, GNPTAB, VIM, PPM1K, BLVRA, PDCD10, SPCS3, CD1C, TPX2, PTRH2, NOP10, SLX9, NARS1, GSDMA, B3GNT8, FAM217B, KPNA3, SAMD3, LEPROTL1, MAP3K7CL, CD74, SYTL2, TCF7, SLC43A3, SNX29, MYO10, KREMEN1, CYP2U1, THEM6, SYTL1, UGCG, CRLF3, METTL23, RBM4, DUS3L, ABHD17B, EEF2, ZNF365, GYPE, TMEM69, ATG2A, TM7SF3, BCL11A, CNIH1, PPM1B, ARMCX3, RASGRP1, PLAUR, ITFG2, C3AR1, LSM5, TMEM80, PAG1, GLRX2, NEURL4, WDR20, CES1, ITGA6, TAMM41, CHMP1B, NUP54, RPS3, HPCAL4, MXD3, UBE2V1, CSGALNACT2, GPR84, DPH5, IFNAR1, ULK2, SPC24, SPTY2D1, GPR141, ABCA13, GRIPAP1, MBOAT2, LMTK1, TRIM37, CALML4, LRPPRC, RTP4, NAPG, NME3, GNLY, ENTREP3, CTNS, ATRN, MCTP2, ANXA2R, C9orf72, ELANE, FES, HADH, EPHA4, SLC25A26, TRIM33, DPH2, CCR3, CCDC66, ANK3, MSRB3, GEMIN2, NCR3, ATP5MF, GNB5, TMEM38B, COL8A2, UBE2J1, WDR75, ALDH3A2, DYNLL2, N4BP2L2, SBDS, ALPL, PBXIP1, CYB561A3, CD79A, HVCN1, CSAD, SSBP3, KLRC3, TCTN1, KIFC2, USF2, GALM, GOLGA8B, AGPAT1, PDLIM7, RPL37A, RBM3, DPY30, CCNL1, RPAIN, BIRC3, WDR7, ZRANB1, GALNT3, SACM1L, HLA-E, FBXO21, SPATA13, SLC9A1, RFXANK, HSF2, FGR, MCEMP1, TESK1, RNF144A, GUCY1A1, MIB2, PEX7, RABAC1, EPHB2, TPST1, TPST2, LAPTM4B, EEF1D, BCLAF1, MEFV, FNDC3B, MRPS25, RPL5, DSTN, HDGF, NR3C1, PCLAF, MEGF9, NONO, HNRNPA1L2, DNAJC13, AXIN2, CENPE, DHDDS, ZC3HAV1, BMP2K, ZNF696, EIF3F, POLR1E, ATG10, FBLN2, YIPF1, DPEP2, ELMO2, VGLL4, CLK1, KIF1B, KRT72, PHTF1, FIGNL2, ZNF516, RASSF7, LRRC14, ATP9A, INSC, SEC22C, GPA33, ZNF431, RAP1GDS1, SERPINB10, SCML1, STIM2, KANK1, RPL4, PHKA2, ZBTB40, TMEM50B, PATL1, CCNG1, TMEM42, PRDM1, RRP1B, ORAI2, WTAP, CACTIN, XPOT, ZNF682, TSPAN4, CEP85L, TMC8, AVL9, INO80, PXMP4, NAAA, GRN, APOL6, TTC31, SPDYE1, PARP9, DNAJC30, TTK, FAM135A, MAP1A, FKBP1A, BOD1, ASTE1, ZNF343, SKA2, ICOS, SLC24A4, INTS4, WDR11, DDIAS, CHMP2A, PDZK1IP1, TP53, SMARCD3, HSP90AA1, ANAPC5, PHLDB2, SERTAD1, FKBP5, PTPN22, DNAH1, KLRB1, TMLHE, SNRK, FCRL3, FOXP1, BCAT1, CD27, PANK3, POLD2, TPM4, NSUN7, CDC45, IL1RAP, GLS, ZNF451, TOR1B, GP9, ATF1, BRMS1L, ST3GAL4, ANAPC11, CLIC4, GALK1, FAM209B, PAXX, ATP5IF1, PHC1, ACACB, CMKLR1, SPNS3, ZDHHC12, EYS, VPS36, MS4A4A, CD84, SPTLC1, MCM4, NEXN, SMAD3, ANKAR, AGAP6, VAT1, TTC39B, SEC13, CYTH3, CCNG2, SON, FAM76B, ZNF616, PDPK1, SALL2, ZCCHC8, BUB1, CAPG, TPT1, ATXN1, IRF2BPL, UBE2D3, DORIP1, MTMR1, ZNF146, PURA, SLCO4A1, ZNF74, ZNF540, PADI4, SORBS3, DMAC1, ACSL4, BST2, TMEM181, PPP2R2B, CAPS, AKAP11, RASSF1, CLIC3, ADNP, DENND10, TRIP13, MPRIP, CHD6, FBRSL1, NFIL3, FCRL2, LFNG, TNFRSF10B, ZBTB7B, CLEC10A, SCAND1, KANSL2, TARBP1, QTRT1, RBBP8, SNRNP200, IFNAR2, ARRDC3, GSDMB, MMADHC, RPA1, KLHDC4, CFLAR, RNF214, PSMG2, MMP23B, OTOF, UBE2Z, NBPF9, HBA2, MTR, MILR1, ERMARD, FAM43A, ALDH1A1, TSEN15, GNG5, ZDHHC8, SNX20, LMNB1, VDAC1, UBE2C, BRWD1, GPER1, CAV2, FBXO32, IFNGR2, TRAPPC14, CA4, CEBPB, CTSC, YPEL1, ECHDC2, MTHFD2, PKNOX1, TIGIT, CREG1, MEF2A, METTL9, SKA1, CASK, LYRM7, ANKRD36B, HLA-DMB, SPC25, ABR, SOS2, CYP1B1, POLR1F, RBM47, SPN, KLRG1, LY9, TIMCC, UBA52, CXCL8, MOB3C, DDX55, PIGX, CCNB1, MICOS10, NFX1, ZAP70, TMEM18, ECD, JUN, TRAPPC6A, MSANTD2, CEP41, TXNDC12, VPS13C, SEMA4F, RPS15A, KIF11, TFE3, RANBP3, TGM2, RAB5IF, SNAP23, RCN2, LRRC26, SUGP2, CYB5R3, NDUFA2, SUN1, ZNF559, CORO2A, KIR3DL2, ENO3, CHMP5, ANKRD35, SAMD15, NUFIP2, ZCCHC18, SUMO2, DNAJC24, RPH3A, UTRN, RFC4, DGKA, LTB, ATP13A3, LYN, BCL2, AP3S2, STBD1, E2F1, ALG13, AURKB, ACSL5, LIN9, H2AJ, AGTRAP, EBF1, IFI44L, TTPAL, BCL6, KMT2C, DNAAF9, CXorf38, PRAG1, CSTF2T, NT5C3A, CEP55, METAP1, SRPK2, MTAP, KCND1, TPM3, IFIT3, FBXL5, CCDC117, MCTS1, ITGAM, DDX6, ZNF573, SECTM1, RAB31, EIF2B4, SLC25A29, B3GNT2, TSC1, TASP1, BCL3, TRIM13, GLDC, RPL17, TRAF5, NHP2, ABLIM1, NUP188, NANS, ASPH, CSRNP1, SP4, NAA16, FYTTD1, FCF1, GET1, P4HTM, IL1R2, RPL10A, CIAO1, FBXO11, CBX7, GPR183, BANK1, LMO4, CLN8, SAP30, TYSND1, OLR1, GYG1, RSPH9, CDC14A, MRPL23, GATA3, ROCK2, CDK5, MAGT1, PIWIL4, CLDND2, ZNF438, COX7A2L, FYN, NPIPB3, DAPP1, SLC11A1, MAFG, INSL3, VPS51, ZNF608, RIMBP3, TMEM204, LGALS8, HSPA8, ZNF823, GSPT2, FLOT1, EEF1G, METTL3, TYW2, CD151, UCKL1, PTBP3, TMEM106A, PTOV1, NLRC3, BACH2, CERK, PPM1A, PPARG, RAD17, CYP20A1, IFI44, SERPINB1, EIF4E3, QSOX2, APOBEC3F, DHCR7, ARID2, IFT38, LILRA6, STK38L, NSMF, ATP11C, VPS41, OSBPL7, CCDC149, KIAA0408, DHX9, ATP2A2, TXNDC5, MAP3K20, ARHGAP24, GIMAP5, RPL38, TSLIG1, DNASE1L1, ATP2A3, SP100, SAMD9L, DUSP6, RPGR, ECHDC3, TIA1, ZNF548, ATM, RBMS1, TSPAN18, RGL4, MTMR3, ZNF212, CBX3, GOLGA8A, STAT1, IL27RA, FKRP, NMT2, EIF2B5, NELL2, FAN1, ROPN1L, RPS14, ZNF232, ACAD11, EID2B, C6orf136, DCK, RBBP4, METTL22, CASP5, EIF3L, MGMT, ECE1, ELP2, EDAR, ADM, NUSAP1, MACROH2A1, GAPDH, EEF1A1, MACROH2A2, PRR13, SNX6, IL10, PRPF38B, SIL1, MYD88, HIP1R, TCEA2, ILRUN, WDR73, ACOT7, TRIP12, EXOSC10, GADD45G, SIRT1, DCAF11, LAMP2, LPXN, MEGF6, DEFA3, SRSF6, MLX, CLEC2D, AZU1, IL5RA, TUBGCP4, IDH1, HELZ2, IL2RB, IRF7, SDCBP, BAZ1A, MYG1, MAP2K3, ZNF34, NAP1L1, PDE4B, ANGEL2, EPB41, GTF3C2, NOL8, TDRD9, STAT3, PABIR2, CLCF1, CDKN1A, SEC31B, RBM34, EIF4G3, MS4A7, CAV1, NUCKS1, HSD17B12, BRF1, HLA-DRB4, EIF2AK2, ZNF83, PELO, SERINC3, EEF1B2, ASF1A, MPDU1, SFI1, IFIT5, FOLR3, CENPM, CD40LG, LHFPL2, PHB2, INPP5E, CTDP1, IRAK3, PPP2R1A, XPO4, ABCB1, UQCRB, TRIM21, PKM, FADD, RAPGEF1, CTPS2, NCOA7, PIK3CG, SPA17, ZNF600, PGLYRP1, ST6GALNAC3, ZNF681, FAM156A, DNHD1, ARPC5, TCEAL8, IL21R, FLT3LG, ZZZ3, BRD10, ZNF700, IL7R, ZC3H14, RNMT, TRAPPC2, PKD1, ARHGEF2, TRIM52, NNT, LRRK2, RPS2, GP1BA, UGP2, HNRNPDL, FTSJ1, MINDY1, DISC1, TTC3, ACVR2A, ODF2, DYNC2LI1, ZNF614, PIK3R2, APRT, ZNF518A, UBALD2, DHX38, PCOLCE2, TRAPPC5, CD200R1, ROBO3, OASL, ERGIC2, CS, G2E3, COG2, UPB1, POC1A, INTS13, TRABD2A, HINT3, FAM117B, ECM1, ABHD2, METTL21A, MNT, ARLN, CD28, ZNHIT1, SLA, SF1, SPPL2B, MARK2, NCAPH2, REPS2, SNRNP40, ATXN2L, FOSL2, ZNF549, GALNT14, SLC38A11, CYBA, METTL17, INTS11, AK4, ZDHHC13, PAFAH2, LCN2, SERPINE1, LTBP3, KIAA1958, TAOK1, DDAH2, TK1, PRKAR2A, FLOT2, MCM10, MAX, AXIN1, RBM33, EIF4G1, ZNF17, ETV7, EOMES, TSPAN3, PRKCQ, EIF1AX, ST6GAL1, ARL4A, COG5, TLR8, MANEA, FGD4, SNRPC, POC5, LNPEP, KDSR, RABL2A, SCOC, HABP4, EXOC6, TLE5, C11orf21, ADAMTS1, CACNA2D3, CCR7, EIF3M, NOP53, SOX6, CD37, PID1, CHN2, MAP3K4, INO80D, TBC1D2, MSI2, CRISPLD2, MPST, KIF15, DNMT3A, PCMT1, SHISAL2A, KDM2B, FERMT3, RPL3, ZNF234, KDM7A, TACSTD2, FBXO6, SCAMP2, RPL13, VRK3, WRNIP1, RBM12B, SEMA4A, HNRNPA2B1, LYRM4, RPS6, ST8SIA1, DMAC2L, NAMPT, ADPRM, COX6B1, CDC20, FHL2, NSG1, WSB1, C1QC, SMG7, GPR68, MEF2D, RNF213, NBPF11, MSRB2, FIG4, PIM3, NQO2, AQR, SLX4IP, RHOBTB3, TDRD7, PRR5L, CERS6, PRXL2B, TARBP2, PLEKHA1, CNPY4, TIMM10, NT5M, CSPP1, ZMAT3, SYN2, ZDHHC3, SMAD2, SLC15A4, NAE1, DNAJB6, TRIB1
Column: mmc1.xlsx-Supplementary_Table_1-Unnamed_33
Caption: Supplementary data 1

Genes (433): ZNF230, GYPE, ALDH1A1, TPST1, SMAGP, ETV7, FCRL2, FANCL, MRPL35, SNX29, UHRF1, SH2B3, AKAP19, GYPB, OSCAR, PLAU, TNFRSF10B, MX1, TARP, HPS4, TIMP1, CD274, OAS1, GLDC, PIK3C2B, PLSCR1, PSEN1, ZRANB2, SLC25A26, HSPA8, RORC, PTAFR, BATF2, CD74, SH3BGRL, IFITM3, DENND10, PRR5L, CMTM5, CYP2U1, WDR5B, CLK1, GP9, PALLD, ZNF614, METTL4, RFLNB, MSRB2, SGK1, CDA, PEAR1, CDC45, CYB561, TLR2, PPP3CC, FCRLA, CXCR5, STOM, FLVCR2, RBM12B, DNASE1L3, EBF1, ISG15, SLC24A4, H2AJ, TBC1D2, CAPRIN2, JDP2, AUTS2, PARP9, ELOVL4, BST1, CDT1, GPR141, FERMT3, CD79B, IKZF3, PRTN3, DMAC2L, SP100, PLBD1, KCNG1, S100A8, MGST1, OAS2, BNIP3L, CR2, PML, PLAG1, DTL, PDGFA, MEAF6, IQCB1, VIM, TIMP2, WDR33, CPEB4, ZCCHC18, DIAPH3, RPH3A, OLFM4, GPAM, PURA, ANKRD35, ACVR1B, CXXC5, CEP120, RHOH, LGALSL, TRIM38, CEACAM8, PLIN3, AFF3, ITGA2B, IFITM1, CMKLR1, CRISP2, SPATS2L, CTDSPL2, SBDS, SELP, BEX1, BRI3, AGTRAP, ZXDB, CD14, ZNF608, RAB13, RTP4, PECAM1, ZNF516, IRF7, ADAR, MMP9, LATS2, C10orf88, TDRD7, UHRF2, TSPYL2, SDC1, FCGBP, CDKN2D, CUEDC1, SLPI, HLA-DOA, CEACAM6, CACNA2D3, LAPTM4B, SAMD9L, CDKN1A, C19orf38, ZNF248, CD163, TSPAN3, HIP1R, ST8SIA1, EMILIN2, PHC3, WDFY3, MPO, EIF2AK2, ERGIC2, BIK, RRAGD, KLF12, HP, HIGD1A, RELL1, FCAR, TACSTD2, FCRL3, ITGAM, AURKB, CTSA, XK, CYP1B1, RASSF1, CTNNA1, ZFHX3, RSAD2, ATRN, IFI6, CAMP, TP53I3, ZBP1, FHL2, UBTD1, NHS, LMNA, BET1, RALGPS1, PLEKHA1, PTCRA, NLRP12, HPSE, PTP4A3, ANKRD9, VPS36, ACYP1, P2RY10, ARL4A, DBN1, USP18, FAR2, SLAMF6, TRAF5, TULP4, SHISAL2A, C19orf12, PDLIM7, TAP1, TOP2A, FAH, ARHGAP24, GADD45A, SLC27A1, BTBD7, CTTN, H1-0, IFI44, PLXDC2, MTSS1, CREG1, RASGRP1, VEGFB, UBE2V1, ZNF540, LY6E, ITGB5, INPP5E, NAPEPLD, GP6, CD1C, GLIPR2, FGD4, HOMER3, OPLAH, HK3, TNFAIP6, HLA-DMB, PLAUR, TSPAN9, ZNF232, TSPAN4, ZNF212, MMP8, KIAA0040, ZDHHC23, YWHAH, CEBPA, CHMP5, BPGM, LAMP3, DEFA3, RPGRIP1, STAB1, AHR, PHLPP2, ZCWPW1, SORT1, RAB20, IER3, IL4R, GPR18, SLC22A15, UBE2L6, ATG4B, NUP35, ZNF644, MAX, SIRPD, IGIP, SHISA5, TSPAN13, NET1, SERPINB1, TNFRSF17, HEMK2, BRF1, ASGR2, GAS2L1, GNLY, XAF1, NR3C2, IFIT5, HMGN5, LCN2, ELANE, COL17A1, DIDO1, DUSP3, SERINC3, IFNAR1, ACOX2, MYL9, EGF, BANK1, BACH2, ZNF337, CLCN3, ABCA13, CNNM3, KCTD12, GRN, IFI44L, PADI4, KCNJ2, P2RX1, CLTCL1, FBXO21, PPARG, AP1S2, SERPING1, SLC5A3, HLA-DPB1, DDX60L, POLR1C, TOM1, PPP2R2B, MAP3K14, ARG1, SIGLEC9, MOB3B, S1PR5, SESTD1, TCTN1, MTAP, PPM1B, IL1RN, OSBPL10, PGLYRP1, SP4, PLD1, BST2, IL1R1, ZNF84, POC5, NR2C2AP, ZNF585B, S100A12, TSPO, HLA-DPA1, AIM2, PRSS23, ATP9A, LTF, TCN1, SEMA4F, UBE2H, KDM4C, ZNF831, CD37, ZNF302, CLCF1, STAT1, SAMD9, TREML1, TARM1, PID1, CCDC149, DEFA4, IRAK3, SLC35F2, E2F1, RETN, BPI, CLEC10A, STAT2, PTGS1, SP110, UBE2E3, CLEC1B, MCTP1, SMARCD3, BAMBI, FGFBP2, MAFG, ASTE1, IFIT3, AZU1, SLC30A1, TXNDC5, DENND11, DUSP6, IFI16, OLR1, CA4, BCL11A, BIRC3, EPSTI1, MZB1, KLF4, SMAD3, PPM1K, SLA, ZNF681, SULF2, ALG13, SERPINB10, QSOX1, OASL, MMRN1, ZNF33B, CTSG, CTBS, VIPR1, EEF1A1, PXMP4, METTL22, HEATR5B, LIPT1, LCMT2, PRDM1, TFPI, GNA15, POLH, CWF19L2, ANKAR, QSOX2, OAS3, SLC25A29, CCR6, GPR84, SNCA, YPEL1, GARRE1, MPRIP, MANEA, RBM47, FAM43A, CHN2, SETDB2, HVCN1
Column: mmc1.xlsx-Supplementary_Table_1-Unnamed_50
Caption: Supplementary data 1

Paper: PMC7959679 (part 3 of 3)
